Source: Rummagene, which extracts columns of genes from supplementary tables. Genes are given as human symbols even where the study used another organism, and not in the table's order.

Genes (62): CEBPD, IL18RAP, HAVCR2, MSC, ADAP1, SLC4A10, PHLDA1, SEMA4A, PLEK, ST8SIA4, GZMA, CCL3L3, NCS1, SLAMF1, IER3, KLRC1, EGR2, IFNG, CRTAM, FEZ1, PRDM1, GZMH, ADAM19, CCR5, CCR1, CD226, FAM3C, ATP8B4, SEMA7A, TIMD4, ELOVL6, TNF, HOPX, DRC9, CCL4, SDC4, TNIP3, IL9, XCL1, RCAN2, METRNL, JAKMIP1, SLAMF7, ZBTB32, NKG7, TNFRSF9, CXCR6, SLC27A2, KLRD1, BATF3, PRF1, ZEB2, RDH10, FASLG, CSF2, CCL20, MICAL2, IL10, CD70, LTA, LAG3, SPAG1
Column: 12967_2025_6833_MOESM2_ESM.xlsx-Sheet1-CD8_T_cell_Cytokine_gene_set

Genes (43): CADM1, DKK3, CD8B, ADRB2, GZMK, SETBP1, F2R, CLIC3, EOMES, CD244, DTHD1, CMC1, SAMD3, FCGR3A, PLAAT3, FGR, RCAN2, KLRG1, TGFBR3, CCL5, GALNT3, CST7, CYRIA, S1PR5, NCR1, KLRD1, NKG7, CTSW, TPRG1, SYTL2, CD8A, TTC16, ABCB1, AOAH, FCRL6, B3GAT1, PDGFD, CX3CR1, PLCG2, FKBP1B, C1orf21, PTGDR, PPP2R2B
Column: 12967_2025_6833_MOESM2_ESM.xlsx-Sheet1-CD8_T_cell_Cytotoxicity_gene_set

Genes (107): NDUFA6, ALDH9A1, PLA2G4C, PLA2G12A, FH, SDHD, DTYMK, ATP6V1F, GOT2, ACO1, AMD1, COX7A2, COX6B2, CA2, COX7A1, TK1, NDUFA7, HK1, ENPP3, PMM1, PFKL, NDUFA1, IDH1, NDUFA12, ALDOA, ALDH18A1, COX7B, IDH3A, NDUFS6, COX17, CA9, PRODH, ACAT2, KHK, COXFA4, PTGS1, NDUFB6, SRM, AMPD2, LTC4S, PGM1, AMPD3, LDHA, DCTPP1, GPT2, NDUFA11, CA7, TBXAS1, NDUFC1, AK1, SMOX, CA5B, NDUFB4, ALDH2, PFKM, NDUFB9, PGK1, NDUFS8, SHMT1, ALDOC, GCSH, NDUFB2, AK2, ENO1, UCK2, SDHC, ASS1, IDH3B, NME6, NDUFAB1, UQCR11, NDUFA2, NTPCR, HDDC2, ATP6V0A1, AK3, NDUFV2, NDUFV3, ACADS, NT5C3A, NDUFA8, PLA2G5, UQCR10, GAMT, L3HYPDH, ENO4, PGAM1, UQCRC1, PLA2G2D, CS, ATP4A, ENTPD2, ATP6V0B, ESD, PCK2, PSAT1, NME1, COX6B1, BCAT2, APRT, NDUFB8, COX5A, UQCRQ, NDUFA5, IDH2, MINPP1, ALDH7A1
Column: 12967_2025_6833_MOESM6_ESM.xlsx-MAG_128hsa-9606_hsa

Paper: PMC12257688
